Paper: PMC11101872 (part 3 of 5)
Source: Rummagene, which extracts columns of genes from supplementary tables. Genes are given as human symbols even where the study used another organism, and not in the table's order.

Column: mmc1.xlsx-scRNAseq_YoungElderly-Supplementary_Table_8
Genes (353): ABAT, ABCB1, ABCC3, ABLIM1, ACACB, ACADVL, ACSF2, ADAMTSL1, ADGRV1, AGPAT5, AKAP7, AKNA, AKR1B1, ALAS1, ALDH1A1, ALDH1A2, ALDH2, ALDH4A1, ANO8, ANTXR1, ANXA7, APOE, AQP2, ARFGEF2, AS3MT, ASB4, ATOSA, ATP1B1, ATP2A2, ATP2B4, ATP6AP1, B2M, BBS2, BRPF3, BSG, C11orf96, C1QA, C1QB, C1QC, C1orf21, C3, CALM2, CAMK1, CAT, CCDC80, CCDC85B, CCM2L, CCND3, CD163, CD74, CD83, CD9, CD99, CDKN1A, CEP85L, CGNL1, CHAD, CIB1, CIMIP2B, CLPTM1, CLSTN3, CLU, COL1A1, COL4A3, CPEB4, CST3, CTBP2, CTPS1, CTSA, CTSB, CTSD, CXCR4, CYB5B, CYB5R3, CYP11A1, CYP11B2, CYP17A1, CYP21A2, DAB2, DDB1, DDX3Y, DDX5, DEPTOR, DEXI, DHCR24, DHCR7, DIP2A, DLK1, DNAJB9, DNM3, DPP10, DUSP1, DUSP16, DYNLL2, ECE1, ECEL1, ECH1, EEF2, EIF1AY, EIF4EBP2, ELOVL5, EML5, EPB41L1, EPB41L4A, EPHX1, ERMP1, ETV1, ETV5, FABP4, FADS2, FAM107B, FAM20C, FAM53B, FANCL, FDX1, FDXR, FGFR2, FOS, FUT8, FZD5, FZD6, G0S2, GABBR2, GADD45G, GGA2, GHITM, GNAI1, GNPTG, GOLM1, GPC1, GPD1L, GPRC5C, GSTA4, HADHB, HELLS, HIP1R, HM13, HMGCR, HOPX, HSD3B2, HSP90B1, HSPA13, HSPA1B, HSPB1, HSPB6, HSPB7, HTATIP2, IDH1, IFI27, IFI44, IFI44L, IFI6, IFIT1, IFITM10, IFRD1, INHA, INPP5A, INTS4, IRF9, ITM2B, JMJD1C, JUNB, KAZN, KCNK3, KDM5C, KDM5D, KHDRBS2, KIAA1549L, KLHDC8A, KLHL7, LAMA5, LAMB1, LAMP5, LAPTM4B, LDLR, LGMN, LMO3, LMOD1, LPCAT4, LRPAP1, LRRC38, LRRC59, LSP1, LSR, LUC7L3, LUZP2, LY6E, LYVE1, MAML3, MAPK8IP1, MAT2A, MC2R, MCFD2, MCOLN3, MDM2, MEST, MGST1, MINPP1, MLXIP, MOB4, MPP3, MT-CO2, MT-ND2, MT-ND3, MT-ND4, MT-ND5, MT3, MTCL2, MTMR4, MXRA5, MYOM1, NCLN, NCS1, NDEL1, NDUFC2, NEFM, NFE2L1, NINJ1, NKD1, NME4, NPAS2, NPTX1, NPTX2, NQO2, NR0B1, NR1H4, NR4A1, NR5A1, NREP, NRP2, NT5DC2, NTN4, OBSL1, OPTN, OXR1, PALM2AKAP2, PAPSS2, PCLO, PCMTD1, PCNX1, PCP4, PDE2A, PDK1, PDK4, PDPR, PEBP1, PEG3, PER1, PGRMC1, PHLDA1, PITPNM1, PLBD2, PLEKHB2, PLEKHO1, PNMA8B, POLR1D, POR, PPFIBP1, PPP1R14A, PRDX2, PRKAR1A, PTMS, QPCT, RAB18, RACK1, RAP1GAP, RAPGEF4, RBM6, RBP4, RDH11, RDX, REEP5, RETSAT, RGL1, RGL3, RGS2, RGS4, RIPOR2, RNASE1, RND3, ROBO3, RORA, RTN4, S1PR3, SCARB1, SCD5, SDC3, SEMA3B, SEMA6A, SEMA6B, SEPTIN4, SERINC1, SERINC3, SERPINB9, SERPINE2, SETD5, SH3BP5, SLC23A2, SLC25A6, SLC26A2, SLC35F5, SLC37A2, SLC39A7, SLC44A2, SLC4A3, SLC5A8, SLC6A1, SLC6A6, SLIT2, SMS, SPARC, SPRY4, SQSTM1, SREBF1, SREBF2, SSR3, SSR4, ST3GAL5, ST6GAL1, STAR, SULT2A1, SV2B, SYNE1, SYP, TCAF1, TCF25, TGOLN2, THRSP, TIMP1, TIMP3, TLN1, TM7SF2, TMCO1, TMEM14A, TMSB4X, TPM2, TPP1, TSC22D1, TSC22D3, TSPAN7, TXNIP, UBA52, UCP1, USP9Y, UTY, VDR, VIM, VLDLR, VPREB3, XBP1, ZBTB16, ZDHHC3, ZNF680

Column: mmc1.xlsx-scRNAseq_YoungElderly-Unnamed_5
Genes (202): ABCC3, ABLIM1, ACADVL, AGRP, AKR1B1, ALAD, ALAS1, ANTXR1, APOE, AS3MT, ASB4, ATP10A, ATP1B3, ATP2B4, ATRNL1, B2M, BCL2L2, BEX3, BHLHE40, BIN1, BMP1, BTG1, C1QA, C1QB, C1QC, C3, C7, CAPN2, CASP9, CCN3, CCND3, CCNI, CD14, CD163, CD74, CES2, CHCHD2, CHGB, CIITA, CLDN1, CLU, COBLL1, COL15A1, COL3A1, CPEB4, CREBZF, CTSA, CTSB, CTSD, CYB5B, CYBRD1, CYP11A1, CYP11B1, CYP17A1, DAB2, DACH1, DCN, DDX3Y, DGAT1, DHCR24, DHCR7, DKK3, DLK1, DUSP16, EDIL3, EEF2, EGR1, EIF4A2, ELOVL5, ENPP2, EPHX1, ETV5, EZR, FABP4, FADS1, FADS2, FDX1, FOSB, FOSL2, G0S2, GJA1, GNAI1, GOLM1, GPC1, HMGCR, HOPX, HSP90AA1, HSPA1B, HSPB1, HSPB6, HSPD1, HSPE1, IDH1, IFI27, IFI44L, IFI6, IFITM10, IL1R1, JAZF1, JUN, JUND, KCNJ5, KDM5D, KLHDC8A, LAMB1, LDLR, LRRC38, LRRC8D, LSP1, LUZP2, LY6E, MAPK13, MAPK4, MAT2A, MCOLN1, MGP, MGST1, MIDN, MINAR1, MOB4, MT-CO3, MT-ND2, MT-ND3, MXRA5, MXRA7, NCAM1, NDEL1, NDRG2, NDUFC2, NINJ1, NPC1, NR4A1, NR4A3, NR5A1, OPTN, OXR1, PAM, PAPSS2, PDK1, PDP1, PEBP1, PEG10, PER1, PHYHIP, POR, PPIF, PPP1R14A, PRKAR2B, PRKCD, PTGDS, QPCT, RACK1, RBP4, RETSAT, RHOB, RNASE1, RNF150, ROBO3, RTN4, S100A10, S100A6, SCARB1, SCD, SDC3, SDC4, SELENOP, SEMA3B, SEPTIN4, SGK1, SHOC1, SIAH2, SLC16A9, SLC26A2, SLC29A1, SLC37A2, SLIT2, SMS, SNCG, SQSTM1, SREBF1, STAR, SULT2A1, SYNE1, TIMP2, TIMP3, TMSB4X, TMT1A, TNFAIP2, TOMM7, TPD52L1, TPM2, TSPAN12, UGCG, USP48, USP9Y, UTY, VASH1, VAT1, VCAN, VSNL1, ZFP36, ZNF331

Column: mmc1.xlsx-scRNAseq_YoungElderly-Unnamed_10
Genes (298): ABCA1, ABCB4, ABCC3, ACADSB, ACADVL, ACLY, ACTG1, ADGRG1, AGRP, AHDC1, ALAS1, ALPL, AMIGO2, ANGPTL1, ANTXR1, ANTXR2, AOX1, APOC1, ARL6IP1, ARMCX2, AS3MT, ASB4, ATOSA, AVPR1A, B2M, B4GALT1, BABAM2, BCAT2, BIN1, BMP1, C1QA, C1QB, C1QC, C3, CAMK1, CAPN2, CCN3, CCND3, CCNI, CD163, CD46, CD68, CD74, CD83, CDKN1A, CDKN1C, CES2, CHCHD2, CHGB, CHPT1, CIITA, CIMIP2B, CITED2, CLCN7, CLDN1, COL18A1, COL3A1, COX7A1, CTDSP2, CTSA, CTSD, CXCR4, CYB5A, CYB5B, CYP11A1, CYP17A1, DAP, DDX3X, DDX3Y, DECR1, DGAT1, DGAT2, DHCR7, DLK1, DNAJB9, DSTN, DUSP16, DYNLL2, DYNLRB1, EDIL3, EEF1B2, EEF2, EIF1AY, EIF4A2, EIF4EBP2, ELOVL5, EML4, ENPP2, ERG28, ERMP1, FABP4, FADS1, FADS2, FARP1, FASN, FBP1, FDFT1, FDPS, FGG, FOXK2, FOXP1, FTH1, FTL, G0S2, GASK1B, GBE1, GBP2, GJA1, GNAI1, GOLM1, GPC1, GPX3, GSTA1, GTF2H5, HIP1R, HK2, HMGCR, HMGCS1, HMOX1, HOXA5, HPGD, HSD17B11, HSD17B12, HSD3B2, HSP90B1, HSPB6, IDH1, IDI1, IFI27, IFI6, IFITM10, IMMP2L, INSIG1, IRS2, KCNK3, KCNK5, KCNQ1, KDM5D, KIF16B, KIF1B, LAMB2, LDLR, LGMN, LMNA, LMOD1, LONRF2, LRMDA, LRRC38, LRRN3, LSS, LY6D, LY6E, LYVE1, MANF, MAP1LC3B, MAP2K4, MAP3K5, MAT2A, MBOAT7, MCFD2, MCOLN1, ME1, MEIS1, MERTK, MGP, MGST1, MICALL2, MMAB, MMP14, MOB4, MT-ND2, MT-ND3, MT2A, MTCL2, MTFR1, MVK, MXI1, MXRA5, MYZAP, NAPA, NCLN, NDEL1, NDRG4, NDUFB5, NEU1, NINJ1, NPC1, NPTX2, NR4A1, NR4A3, NR5A1, NRCAM, NUPR1, OAZ1, OLFM2, P4HA1, PACSIN3, PAH, PAM, PAPSS2, PDK1, PDK4, PEBP1, PHYHIP, PIP4P1, PLEKHA5, PLXDC2, POR, PPIF, PRKACA, PRKAR2B, PRKCA, PRKCD, PRLR, PROK1, PSD3, PTEN, PTGDS, QPCT, QPRT, RAB20, RAP1GAP, RBBP7, RBP4, RETSAT, RHOB, RHOBTB3, RNASE1, RNF150, ROBO3, RRBP1, RTN4, SC5D, SCAP, SCARB1, SDC1, SDC3, SDHA, SEC14L1, SEC61A1, SEPTIN4, SETD5, SGSH, SH3PXD2B, SIAH2, SLC16A2, SLC1A4, SLC23A2, SLC38A2, SLC39A7, SLC3A2, SLC40A1, SLC6A9, SMARCD3, SMIM14, SNCG, SPARC, SREBF1, ST3GAL4, ST3GAL5, STARD10, STARD4, SULT2A1, SV2A, SYNE1, SYNPO, TBX3, THRSP, TIMP2, TIMP3, TM7SF2, TMEM59, TMEM97, TNFAIP2, TNFSF10, TOB1, TOMM7, TPD52L1, TSPAN12, TXNIP, UAP1L1, UBE2D3, UCP1, UCP2, UQCRB, USP9X, USP9Y, UTY, VASH1, VEGFA, WNT11, YBX1, ZBTB16, ZDHHC2, ZEB2, ZNF275, ZNF331, ZNF503

Column: mmc1.xlsx-IHC_antibody-Supplementary_Table_10
Genes (5): CD68, CYB5A, CYP11B2, CYP17A1, TCEAL1

Column: mmc1.xlsx-ST_DEA_cluster-Unnamed_1
Genes (2449): A2M, A4GALT, AACS, AADAC, AAMDC, ABAT, ABCA1, ABCA5, ABCA6, ABCA8, ABCA9, ABCB1, ABCB4, ABCC3, ABCC8, ABCF3, ABCG1, ABHD2, ABI3BP, ABLIM1, ABR, ABTB1, ACACA, ACACB, ACADL, ACADM, ACADS, ACADSB, ACADVL, ACAP3, ACAT1, ACAT2, ACHE, ACLY, ACO1, ACO2, ACOT2, ACOT7, ACOT8, ACP1, ACSF2, ACSL4, ACSS2, ACTA2, ACTB, ACTG2, ACTN1, ACTR1B, ACTR3, ACYP2, ADAM22, ADAM23, ADAM33, ADAMTS1, ADAMTS2, ADAMTSL1, ADAMTSL2, ADAR, ADCY3, ADCYAP1R1, ADD1, ADD3, ADGRA2, ADGRA3, ADGRD1, ADGRF5, ADGRG1, ADGRL2, ADGRV1, ADI1, ADIPOR2, ADIRF, ADM, ADRA1B, AEBP1, AFAP1L1, AFAP1L2, AFDN, AFF3, AFF4, AGFG2, AGPAT5, AGRP, AGTR1, AHNAK, AHSA1, AIF1, AIFM1, AK1, AKAIN1, AKAP12, AKAP6, AKAP7, AKNA, AKR1C2, AKT1, AKT3, ALAD, ALAS1, ALCAM, ALDH1A1, ALDH2, ALDH3A2, ALDH3B1, ALDH9A1, ALDOC, ALKAL2, ALPL, AMDHD1, AMOT, AMOTL1, AMOTL2, AMPD2, ANGPTL1, ANKDD1A, ANKH, ANKRA2, ANKRD36C, ANKRD37, ANO4, ANO8, ANXA1, ANXA11, ANXA2, ANXA3, ANXA6, AOX1, AP2M1, AP2S1, APBB2, APCDD1, APLP1, APOC1, APOD, APOE, APOL1, APOL6, APP, AQP1, AQP11, ARC, ARFGAP3, ARFGEF2, ARG2, ARHGAP18, ARHGAP23, ARHGAP36, ARHGDIB, ARHGEF17, ARHGEF2, ARHGEF25, ARHGEF28, ARHGEF3, ARHGEF4, ARHGEF40, ARHGEF9, ARL4D, ARL6IP4, ARMCX2, ARMCX3, ARPC1B, ARPC5, ARPC5L, ARPP19, ARRDC3, ARVCF, AS3MT, ASAP2, ASB4, ASPH, ASS1, ASTN1, ASTN2, ATF3, ATG5, ATL2, ATN1, ATOX1, ATP10A, ATP1A1, ATP1A3, ATP1B1, ATP1B2, ATP2A3, ATP2B3, ATP5F1A, ATP5F1B, ATP5F1D, ATP5MC2, ATP5ME, ATP5MF, ATP5MG, ATP5PF, ATP6V0B, ATP6V1A, ATP6V1D, ATP8A2, ATP8B2, ATP9A, ATPAF1, ATRN, ATRNL1, AUH, AURKAIP1, AVPI1, AVPR1A, AXIN2, B2M, B4GALT5, B4GALT6, B4GAT1, BAALC, BABAM2, BACE2, BAIAP2L1, BAIAP3, BAMBI, BANF1, BATF2, BBS2, BCAM, BCAN, BCAP31, BCAT2, BCL11A, BCL2, BCL6, BCO2, BEX2, BEX3, BEX4, BGN, BHLHE40, BHMT2, BICC1, BIN1, BMAL1, BMERB1, BMP3, BMP4, BNC2, BNIP3L, BOC, BORCS7, BPNT2, BRI3, BRINP1, BRINP2, BRPF3, BSCL2, BSG, BST2, BTBD3, BTG2, BTG3, BTN3A2, BZW1, C11orf96, C12orf57, C12orf75, C14orf132, C16orf89, C18orf32, C19orf33, C1QB, C1QC, C1QTNF1, C1R, C1S, C1orf122, C1orf198, C1orf21, C2CD2, C2orf69, C3, C5AR1, C7, C8orf33, CA11, CA2, CAB39L, CABP7, CACNA1A, CACNA1H, CACNA2D3, CACNB2, CADM1, CADM2, CADM4, CADPS, CALCOCO1, CALCOCO2, CALD1, CALHM6, CALN1, CALR, CALY, CAMK1, CAMK2D, CAMK2N1, CAMK2N2, CAPS, CARTPT, CASD1, CAT, CAV1, CAV2, CAVIN1, CAVIN2, CAVIN3, CBLB, CBLN4, CCDC141, CCDC170, CCDC3, CCDC47, CCDC69, CCDC80, CCDC85B, CCDC92, CCL14, CCL2, CCL21, CCL3L1, CCL4, CCL4L2, CCL5, CCL8, CCN1, CCN2, CCN3, CCN5, CCND3, CCNDBP1, CCNI, CCNL2, CCSER1, CCT3, CCT7, CCT8, CD14, CD163, CD248, CD274, CD276, CD302, CD320, CD34, CD44, CD46, CD55, CD69, CD74, CD79A, CD81, CD9, CD93, CD99, CDC42EP2, CDC42EP5, CDH11, CDH12, CDH13, CDH19, CDH2, CDH23, CDH5, CDHR1, CDK16, CDK5R2, CDK6, CDKN1A, CDKN1C, CDON, CDRT4, CDS2, CEBPD, CELF3, CELF4, CENPW, CERCAM, CERS2, CES2, CETN2, CFB, CFD, CFH, CFL2, CGAS, CGNL1, CHCHD1, CHCHD2, CHD5, CHGA, CHGB, CHKB, CHMP2A, CHP1, CHPT1, CHRD, CHRDL1, CHRNA3, CHRNA7, CHRNB1, CHST15, CIAO2A, CIB1, CILK1, CIMAP1B, CIMIP2B, CIRBP, CISD3, CITED4, CKAP5, CKB, CKMT2, CLCN3, CLDN1, CLDN11, CLEC14A, CLEC3B, CLIC4, CLIC5, CLIP3, CLIP4, CLK1, CLMP, CLPTM1, CLRN1, CLSTN2, CLTB, CLU, CLUH, CMAS, CMKLR1, CMPK2, CMTM8, CNBP, CNN1, CNN2, CNP, CNPPD1, CNR1, CNTFR, CNTN1, COA4, COBLL1, COL12A1, COL14A1, COL15A1, COL16A1, COL18A1, COL1A1, COL1A2, COL27A1, COL3A1, COL4A1, COL4A3, COL4A5, COL5A1, COL6A1, COL6A2, COL6A3, COL8A1, COLEC11, COMMD4, COMMD6, COMT, COPE, COQ8A, COQ9, CORO1A, COX14, COX16, COX17, COX19, COX5A, COX5B, COX6A1, COX6C, COX7A1, COX7A2, COX7A2L, COX7C, COX8A, CPAMD8, CPB1, CPE, CPEB4, CPLX2, CPLX3, CPXM2, CRAT, CREB3L1, CREB3L2, CREBL2, CREBZF, CREG1, CREM, CRIM1, CRIP1, CRIP2, CRISPLD2, CRMP1, CRTAP, CRYAB, CSDC2, CSF1R, CSRNP1, CST3, CSTB, CTBP1, CTNNAL1, CTSA, CTSB, CTSD, CTSF, CTSH, CTSK, CTSS, CTSZ, CTXND1, CUTA, CXCL10, CXCL11, CXCL12, CXCL2, CXCL9, CXCR4, CYB561, CYB561A3, CYB5A, CYB5B, CYB5R1, CYB5R3, CYBA, CYBB, CYBRD1, CYC1, CYCS, CYFIP2, CYGB, CYP11A1, CYP11B1, CYP11B2, CYP17A1, CYP1B1, CYP21A2, CYP26B1, CYP3A5, CYP51A1, CYSTM1, CYYR1, DAB2, DAB2IP, DACH1, DACT1, DBH, DBI, DBN1, DCAF11, DCAF12, DCHS1, DCN, DCTN6, DDAH1, DDAH2, DDB1, DDC, DDIT4, DDR1, DDR2, DDRGK1, DDT, DDX17, DDX39B, DDX5, DDX60L, DECR1, DENND2D, DEPDC5, DEPP1, DEPTOR, DERL3, DES, DEXI, DGAT1, DGKA, DGKB, DGKG, DHCR24, DHCR7, DHRS3, DIP2A, DKK2, DKK3, DLD, DLG1, DLG4, DLG5, DLGAP1, DLK1, DMAP1, DMD, DMPK, DMTN, DNAI3, DNAJA3, DNAJB1, DNAJB4, DNAJC12, DNAJC19, DNAJC6, DNASE1L3, DNER, DNM1, DNM3, DOCK5, DOCK9, DPM1, DPP10, DPT, DPY30, DPYSL2, DRD2, DSP, DST, DTX3, DUSP1, DUSP16, DUSP26, DXO, DYNC1I1, DYNLL2, DZIP1, EBP, EBPL, ECE1, ECE2, ECEL1, ECH1, ECHDC2, ECHDC3, ECHS1, ECI2, ECM2, ECRG4, EDNRA, EDNRB, EEF1A2, EEF1B2, EEF1D, EEF1G, EEF2, EEIG1, EFEMP1, EFHD1, EFHD2, EFNA5, EFNB1, EFS, EGFLAM, EGR1, EGR2, EGR3, EHBP1, EHBP1L1, EIF2S3, EIF3D, EIF3G, EIF3M, EIF4B, EIF4EBP3, EIF4G1, EIF5, ELAVL4, ELL2, ELN, ELOVL5, ELOVL6, EMC7, EMILIN1, EML5, EML6, EMP1, ENAH, ENG, ENO2, ENPP2, EPAS1, EPB41L1, EPB41L3, EPCAM, EPHB3, EPHB4, EPHX1, EPHX2, EPSTI1, ERBB2, ERG28, ERGIC1, ERMP1, ERN1, ERRFI1, ERV3-1, ESR1, ETFA, ETFB, ETFDH, ETS2, ETV1, ETV5, ETV7, EXOSC7, EXTL3, EZR, F13A1, F3, FABP4, FADS1, FADS2, FADS3, FAH, FAHD1, FAIM2, FAM107A, FAM107B, FAM114A1, FAM124A, FAM162A, FAM163A, FAM163B, FAM171B, FAM174A, FAM174C, FAM222A, FAM43A, FAM89B, FANCL, FARP1, FASN, FBLIM1, FBLN1, FBLN2, FBLN5, FBN1, FBN2, FBP1, FBXL16, FBXO2, FBXO21, FBXO25, FBXO44, FBXO9, FCER1G, FCGBP, FCGR2A, FCGR3A, FCGRT, FCRL6, FDFT1, FDPS, FDX1, FDXR, FERMT2, FEZ1, FGD5, FGF12, FGF7, FGFR1, FGFR2, FGFRL1, FGG, FGL2, FH, FHL2, FHL5, FHOD3, FIBCD1, FIBIN, FILIP1L, FIS1, FKBP10, FKBP1A, FKBP5, FKBP8, FKBP9, FLNA, FLNB, FLOT1, FLRT2, FLVCR2, FMNL3, FMO2, FMOD, FN1, FN3K, FNBP1, FNDC10, FNDC3A, FNDC4, FOS, FOSB, FOSL2, FOXC1, FOXD1, FOXO3, FOXO4, FOXP4, FRMD6, FRRS1L, FRZB, FSTL1, FSTL3, FSTL5, FTH1, FTL, FUBP1, FUS, FUT8, FXYD1, FXYD5, FXYD6, FZD1, FZD2, FZD6, G0S2, G6PD, GAB1, GABARAPL1, GABBR2, GADD45B, GADD45G, GADD45GIP1, GALC, GALM, GALNT13, GALNT2, GAS1, GAS6, GAS7, GASK1B, GATA2, GATA3, GATA6, GATD1, GBE1, GBP1, GBP2, GBP4, GBP5, GCH1, GCLM, GDI1, GEM, GGA2, GGT5, GHITM, GJA1, GJC2, GJD2, GK5, GLIS2, GLO1, GLP2R, GLRX, GLRX5, GLT8D1, GLT8D2, GLUL, GMPR2, GNAI1, GNAO1, GNAS, GNG2, GNPTG, GNS, GOLM1, GORASP2, GOT2, GP1BB, GPAM, GPC3, GPC4, GPCPD1, GPD1, GPD1L, GPI, GPNMB, GPRC5A, GPRC5C, GPSM2, GPX3, GPX4, GRAMD1B, GRB14, GREB1, GRHPR, GRIK5, GRM3, GRPEL1, GRSF1, GSN, GSTA3, GSTA4, GSTK1, GSTO1, GSTZ1, GTF2H5, GTF3C6, GTPBP4, GUCY1A1, GYPC, GZMB, H1-0, H1-10, H1-4, H3-3B, H4C1, H4C2, H4C4, H4C5, H4C8, HABP4, HACD3, HACL2, HADH, HADHA, HADHB, HAGH, HAGHL, HAND1, HAND2, HBA2, HCFC1R1, HDAC5, HDDC2, HDHD2, HDHD3, HDLBP, HELZ2, HEPH, HERC5, HERC6, HES6, HEYL, HGF, HHIP, HIBADH, HIC1, HIF3A, HINT1, HIPK2, HK1, HLA-C, HLA-DMA, HLA-DMB, HLA-DOA, HLA-DPA1, HLA-DPB1, HLA-DQA1, HLA-DRA, HLA-DRB1, HLA-DRB5, HLA-E, HLA-F, HLF, HMGA1, HMGCR, HMOX1, HMOX2, HNRNPDL, HNRNPLL, HNRNPU, HNRNPUL1, HOPX, HOXA5, HOXB2, HOXC6, HPCAL1, HPCAL4, HPSE, HS1BP3, HS2ST1, HS3ST3A1, HSBP1, HSD11B1, HSD17B10, HSD17B11, HSD17B14, HSD17B4, HSDL2, HSP90AA1, HSP90AB1, HSP90B1, HSPA1A, HSPA1B, HSPA5, HSPA8, HSPA9, HSPB1, HSPB2, HSPD1, HSPE1, HTATIP2, HTATSF1, HTRA1, HYAL1, IAH1, ICA1, ICAM1, ID1, ID2, ID3, IDH3A, IDI1, IDO1, IDS, IER2, IER3, IER5L, IFI16, IFI27, IFI27L1, IFI35, IFI44, IFI44L, IFI6, IFIH1, IFIT1, IFIT2, IFIT3, IFITM1, IFITM10, IFITM2, IFITM3, IFNG, IGF1, IGFBP2, IGFBP3, IGFBP4, IGFBP5, IGFBP6, IGFBP7, IGSF1, IGSF10, IGSF11, IKBKB, IKZF1, IL15RA, IL16, IL1R1, IL1RN, IL32, IL33, IL34, IL4I1, IL4R, ILF3, ILRUN, INA, INAFM1, INF2, ING2, INHA, INMT, INPP4B, INPP5A, INPP5F, INSIG1, INSR, INTS3, IQGAP2, IRAG1, IREB2, IRF1, IRF7, IRF9, IRS1, ISCA1, ISCU, ISG15, ISG20, ISLR, ITFG1, ITGA1, ITGA10, ITGA2, ITGA3, ITGA5, ITGA9, ITGAV, ITGB8, ITGBL1, ITM2A, ITM2C, ITPK1, ITPR1, ITPR3, ITPRIP, IVD, JAK3, JAM2, JAZF1, JCAD, JCHAIN, JDP2, JMJD4, JPH4, JPT1, JUN, JUNB, KANK2, KAZALD1, KAZN, KCNA4, KCND3, KCNH2, KCNJ5, KCNK1, KCNK2, KCNK3, KCNMA1, KCNMB2, KCNMB4, KCNN2, KCNQ1, KCNQ2, KCTD12, KCTD3, KDM5D, KDM6B, KDR, KIAA0319L, KIAA0930, KIAA1210, KIAA1217, KIAA1755, KIAA1958, KIF16B, KIF1A, KIF1C, KIF5A, KIF5C, KIFAP3, KIFC3, KLC1, KLF10, KLF4, KLF5, KLF6, KLF9, KLHDC8A, KLHDC8B, KLHL2, KLHL4, KLHL5, KLHL7, KLK1, KLK4, KREMEN1, KRT16, KRT8, KSR1, KYAT3, L1CAM, LAG3, LAMA2, LAMA4, LAMA5, LAMB1, LAMC1, LAMC3, LAMP3, LAP3, LAPTM4B, LAPTM5, LBH, LBHD1, LDAF1, LDB1, LDHD, LDLR, LEF1, LENG8, LEPR, LEPROTL1, LGALS1, LGALSL, LGR4, LGR5, LHFPL6, LIFR, LIMCH1, LIMS1, LIMS2, LITAF, LMBR1, LMCD1, LMNA, LMO7, LMOD1, LMTK3, LONP1, LONRF2, LOXL1, LPAR1, LPIN1, LRCH4, LRIG1, LRMDA, LRP1, LRRC32, LRRC38, LRRC4B, LRRC58, LRRC59, LRRC8B, LRRC8D, LSM1, LSM4, LSP1, LSR, LSS, LTA4H, LTAP1, LTBP1, LTBP2, LTBP3, LTBP4, LTC4S, LUC7L, LUC7L3, LUM, LURAP1L, LUZP1, LUZP2, LXN, LY6E, LYVE1, LZTS2, MAF, MAFB, MAGI1, MAMDC2, MAML3, MAN1A1, MAN1C1, MANF, MAOA, MAP1A, MAP1B, MAP2, MAP3K15, MAP3K5, MAP3K6, MAP3K8, MAPK10, MAPK13, MAPK4, MAPKAPK3, MAPRE2, MAPT, MARCKS, MARCKSL1, MARVELD1, MASP1, MAST4, MATN2, MBNL1, MBOAT2, MBOAT7, MC2R, MCAM, MCCC2, MCF2, MCF2L2, MCFD2, MCL1, MCM3, MCOLN1, MCOLN3, MDH1, MDH2, MDM4, ME1, MED12, MED12L, MED13L, MED25, MEF2A, MEGF6, MEIS2, MERTK, METRNL, METTL17, METTL9, MFAP4, MFAP5, MFGE8, MGARP, MGLL, MGP, MGST1, MGST2, MIA2, MICAL1, MICAL2, MICOS10, MICU1, MICU3, MID2, MIF, MIMS2, MINAR1, MLEC, MLLT11, MLLT3, MLLT6, MMAB, MMP2, MN1, MNDA, MOB3B, MOB4, MOCOS, MORC4, MOSPD1, MOXD1, MPG, MRAP, MRC2, MS4A7, MSI1, MSI2, MSMO1, MSN, MSRB2, MT1E, MT1F, MT1G, MT2A, MT3, MTA1, MTA3, MTFR1, MTFR1L, MTMR4, MTMR6, MTSS1, MTURN, MTUS1, MTX2, MUC1, MVD, MVK, MX1, MX2, MXI1, MXRA7, MXRA8, MYADM, MYC, MYEF2, MYH10, MYH9, MYL12A, MYL9, MYLIP, MYLK, MYO10, MYO15B, MYO1C, MYO7A, MYOM1, MZB1, NAA38, NAALAD2, NAB2, NACAD, NADK, NAMPT, NANOS1, NAPA, NAV2, NBL1, NBPF1, NCAM1, NCEH1, NCLN, NCOA7, NCOR2, NCS1, NDFIP1, NDNF, NDRG2, NDRG4, NDUFA11, NDUFA2, NDUFA7, NDUFAF3, NDUFB11, NDUFB2, NDUFB5, NDUFB7, NDUFC1, NDUFC2, NDUFS1, NDUFS2, NDUFS3, NDUFS4, NDUFS6, NDUFS8, NDUFV1, NEBL, NEDD9, NEFL, NEFM, NEK7, NELL2, NES, NET1, NETO2, NEURL1B, NEXN, NFASC, NFAT5, NFATC4, NFE2L1, NFE2L2, NFIB, NFIL3, NFIX, NFKBIA, NFKBID, NFKBIZ, NGEF, NGFR, NHERF1, NHERF2, NHSL3, NID1, NIPSNAP2, NISCH, NIT1, NKAIN1, NKD1, NLK, NMI, NMNAT2, NNAT, NNMT, NONO, NOP53, NOSTRIN, NOTCH2, NOTCH3, NPC1, NPC2, NPDC1, NPNT, NPTX1, NPY, NPY1R, NQO1, NQO2, NR1H4, NR2F1, NR2F2, NR4A1, NR4A2, NR4A3, NR5A1, NRCAM, NREP, NRG1, NRK, NRP1, NRP2, NRXN1, NRXN2, NRXN3, NSDHL, NSFL1C, NSG1, NSG2, NSMF, NT5C3B, NT5DC1, NT5DC2, NT5E, NTMT1, NTN4, NTRK1, NTRK2, NTRK3, NUDT19, NUMBL, NUPR1, NXPH1, NYNRIN, OAF, OAS1, OAS2, OAS3, OASL, OAT, OAZ1, OBSL1, OGDH, OGDHL, OGFRL1, OGN, OGT, OLFM1, OLFM2, OLFML1, OLFML2A, OLFML2B, OLFML3, OMD, OPTN, OSBP, OTULINL, OXR1, P3H2, P3H3, P4HB, PABPC4, PACSIN2, PACSIN3, PAH, PALLD, PALM, PALM2AKAP2, PALMD, PAM, PAM16, PAMR1, PANK3, PAPLN, PAPSS2, PAQR5, PAQR8, PARK7, PARM1, PARP14, PARVA, PATJ, PAWR, PBX3, PBXIP1, PCBD1, PCBP2, PCBP3, PCBP4, PCCA, PCDH1, PCDH10, PCDH18, PCDH9, PCGF2, PCGF5, PCLO, PCM1, PCNT, PCNX1, PCNX2, PCOLCE, PCOLCE2, PCP4, PCSK1, PCSK1N, PCSK2, PCSK5, PCSK6, PCYT2, PDCD4, PDE2A, PDE5A, PDGFA, PDGFB, PDGFD, PDGFRA, PDGFRB, PDHB, PDIA6, PDK1, PDLIM2, PDLIM3, PDLIM4, PDLIM5, PDLIM7, PDP1, PDPN, PDXP, PDZD4, PDZRN3, PEA15, PEAR1, PEBP1, PECAM1, PEG10, PEG3, PELO, PENK, PER1, PER3, PET100, PFDN6, PFKFB3, PGAM1, PGK1, PGM1, PGM2, PGM5, PGP, PGRMC1, PGRMC2, PHACTR2, PHC2, PHF10, PHF19, PHF20L1, PHKB, PHLDA1, PHLDA3, PHLDB1, PHLDB2, PHLPP1, PHOX2A, PHOX2B, PHPT1, PHYH, PHYHIPL, PI16, PIAS2, PID1, PIGP, PIK3R1, PIM2, PIN1, PINK1, PIR, PITPNC1, PITRM1, PKD1, PKDCC, PKIA, PLA2G4C, PLA2R1, PLAC9, PLAGL1, PLAT, PLAUR, PLBD1, PLBD2, PLCB4, PLCD3, PLCE1, PLCG2, PLCL2, PLCXD3, PLD5, PLEC, PLEK2, PLEKHA4, PLEKHA5, PLEKHA6, PLEKHB2, PLEKHG3, PLEKHG5, PLEKHH1, PLEKHO1, PLIN2, PLK3, PLN, PLOD2, PLP2, PLPP1, PLPP3, PLS3, PLSCR1, PLVAP, PLXNB1, PLXNB3, PLXND1, PMEPA1, PML, PMM1, PNISR, PNKP, PNMA2, PNMT, PNN, PNPLA8, PNRC1, PODN, POGZ, POLDIP2, POLR1D, POLR2K, POLR2L, PON2, POR, PORCN, POSTN, PPDPF, PPFIA2, PPFIBP1, PPIF, PPIL1, PPP1CA, PPP1CB, PPP1CC, PPP1R12B, PPP1R12C, PPP1R14A, PPP1R15A, PPP1R1B, PPP1R3C, PPP1R9A, PPP2CB, PPP2R2B, PPP2R2D, PPP6R1, PPP6R2, PRDM5, PRDX3, PRDX4, PRDX5, PRDX6, PRELID3B, PRELP, PRICKLE1, PRKAB2, PRKACA, PRKACB, PRKAR1B, PRKAR2B, PRKCA, PRKCD, PRKD1, PRLR, PRNP, PROS1, PRP4K, PRPH, PRPS2, PRR13, PRRC2B, PRRX1, PRSS23, PRUNE2, PRXL2A, PRXL2B, PSAP, PSD, PSD3, PSD4, PSENEN, PSIP1, PSMB7, PSMB8, PSMB9, PSMD6, PSMD7, PSME2, PTEN, PTGDS, PTGFRN, PTGIS, PTGR1, PTH1R, PTMA, PTMS, PTN, PTOV1, PTP4A3, PTPN5, PTPRB, PTPRC, PTPRD, PTPRN, PTPRN2, PTPRU, PTRHD1, PTS, PWWP2B, PYCR2, PYURF, QDPR, QPCT, QPRT, QSOX1, RAB11A, RAB18, RAB22A, RAB27A, RAB31, RAB38, RAB3B, RAB3C, RAB3IP, RAB4B, RAB5IF, RAB9A, RABGAP1L, RABGGTB, RABL3, RACK1, RAI1, RAI14, RAI2, RALYL, RAMP1, RAMP3, RANBP10, RANBP2, RANGAP1, RAP1GAP, RAP1GAP2, RAPGEF1, RAPGEF4, RAPGEF5, RARB, RARRES1, RARRES2, RASAL1, RASD1, RASGEF1B, RASSF2, RBBP7, RBM12, RBM47, RBM6, RBMS3, RBMXL1, RBP1, RBP4, RCAN2, RCN3, RDH10, RDH11, REEP2, REEP5, REEP6, RELL1, RELN, REPS2, RERE, RET, RETSAT, REXO1, REXO2, RFC3, RFTN1, RGCC, RGL1, RGMA, RGN, RGS1, RGS11, RGS16, RGS2, RGS4, RGS5, RHBDD2, RHBDF1, RHOB, RHOBTB2, RHOBTB3, RHOU, RIDA, RIGI, RIMBP2, RIMS2, RIMS3, RIPOR2, RIPOR3, RMDN2, RNASE1, RNASE4, RNASEK, RND3, RNF11, RNF128, RNF14, RNF141, RNF144A, RNF150, RNF167, RNF187, RNF43, RNF5, ROBO4, RORA, RORB, RPRD1A, RRAGD, RRAS, RSAD1, RSAD2, RSPO3, RSRP1, RTN1, RTN4, RTP4, RUNDC3A, RUNDC3B, RUNX1, S100A10, S100A11, S100A4, S100A6, S100A9, S100B, S1PR3, SAA1, SAMD11, SAMD9L, SAMHD1, SAMM50, SAR1B, SAT2, SBSPON, SC5D, SCAMP5, SCAP, SCARA3, SCARB1, SCCPDH, SCD, SCD5, SCG2, SCG3, SCG5, SCIN, SCN1B, SCN3B, SCN7A, SCPEP1, SCRN1, SCUBE1, SCUBE3, SDC1, SDC2, SDC3, SDC4, SDHA, SDHB, SDSL, SEC11A, SEC11C, SEC16B, SEC23B, SEC63, SECTM1, SEL1L3, SELENBP1, SELENOH, SELENOM, SELENOP, SEM1, SEMA3B, SEMA3C, SEMA3D, SEMA6A, SEMA6B, SEPHS2, SEPTIN10, SEPTIN4, SEPTIN5, SEPTIN6, SEPTIN8, SERF2, SERINC5, SERP1, SERPINA5, SERPINB6, SERPINB9, SERPINE1, SERPINE2, SERPINF1, SERPING1, SERTM1, SESN3, SETBP1, SEZ6L, SEZ6L2, SF3B5, SFRP1, SFRP2, SFRP4, SFXN4, SGCE, SGK1, SGSH, SH3BP4, SH3BP5, SH3D19, SH3PXD2A, SH3YL1, SHC3, SHF, SHH, SHISA3, SHISA4, SHISA6, SHISA8, SHOC1, SHROOM3, SIAH2, SIGLEC11, SKAP1, SKI, SKIL, SLC12A2, SLC16A2, SLC16A9, SLC18A1, SLC1A2, SLC1A4, SLC1A5, SLC22A17, SLC22A3, SLC23A2, SLC24A2, SLC24A3, SLC25A3, SLC25A37, SLC26A2, SLC29A1, SLC2A1, SLC2A3, SLC2A4, SLC2A8, SLC30A1, SLC31A1, SLC31A2, SLC33A1, SLC35F5, SLC37A2, SLC39A14, SLC3A2, SLC40A1, SLC43A2, SLC44A1, SLC46A1, SLC47A1, SLC4A8, SLC50A1, SLC5A3, SLC66A2, SLC6A17, SLC6A2, SLC6A9, SLC7A1, SLC8B1, SLCO2A1, SLFN11, SLIT2, SLIT3, SLITRK4, SLMAP, SLPI, SMAD3, SMAD6, SMARCA1, SMCO4, SMIM10L1, SMIM26, SMOC1, SMOC2, SMOX, SMS, SMTN, SNAP25, SNAP47, SNAP91, SNCA, SNCG, SNN, SNRNP25, SNRNP70, SNTB1, SNX3, SNX33, SNX5, SOAT1, SOCS1, SOCS3, SOD1, SOD2, SOD3, SON, SORBS1, SORBS2, SORBS3, SOWAHB, SOX13, SOX4, SPARCL1, SPATA13, SPECC1, SPEG, SPI1, SPINT2, SPOCK1, SPOCK2, SPOCK3, SPON1, SPON2, SPP1, SPR, SPRY1, SPRY4, SPSB3, SPTAN1, SPTB, SPTBN4, SPTLC2, SPTSSA, SQLE, SRC, SREBF2, SRGN, SRPX, SRSF11, SRSF3, SRSF5, SRSF7, SS18, SSBP3, SSR2, SST, ST3GAL4, ST3GAL5, ST3GAL6, ST6GALNAC5, ST6GALNAC6, ST8SIA5, STAB1, STAMBPL1, STAR, STARD10, STARD4, STARD7, STAT1, STAT2, STEAP4, STIM1, STIMATE, STING1, STMN2, STRADB, STT3B, STX7, SUCLG1, SULF1, SULF2, SULT2A1, SULT4A1, SUMO1, SUN2, SUPT4H1, SV2B, SVEP1, SVIL, SYAP1, SYBU, SYNE1, SYNE3, SYNGR1, SYNGR3, SYNM, SYNPO2, SYP, SYT11, SYT4, SYT5, SYTL2, TACC1, TAFA3, TAFA4, TAGLN, TAGLN2, TAGLN3, TAMALIN, TAP1, TARS1, TAX1BP1, TBC1D14, TBC1D4, TBC1D9, TBX18, TBX2, TBX20, TBX3, TBXA2R, TCEA3, TCEAL2, TCEAL4, TCEAL9, TCF21, TCF4, TCIM, TCIRG1, TCN2, TENM2, TENT5A, TENT5C, TESC, TEX2, TEX264, TFAP2B, TFDP1, TFPI, TFPI2, TFRC, TGFB1I1, TGFBR2, TGFBR3, TGIF1, TGM2, TH, THBD, THBS1, THNSL2, THOC7, THRB, THSD4, TIAM1, TIMM13, TIMM17A, TIMM8B, TIMP1, TIMP2, TIMP3, TINAGL1, TJP1, TKFC, TKT, TLCD5, TLE2, TLN2, TLX2, TM4SF1, TM7SF2, TMBIM6, TMEM106B, TMEM109, TMEM120A, TMEM130, TMEM134, TMEM147, TMEM167A, TMEM176A, TMEM176B, TMEM179, TMEM200A, TMEM204, TMEM205, TMEM245, TMEM38B, TMEM41A, TMEM50A, TMEM52, TMEM59L, TMEM64, TMEM87B, TMEM97, TMOD1, TMSB4X, TMX4, TNF, TNFAIP2, TNFRSF19, TNFSF10, TNFSF13, TNFSF13B, TNIK, TNNC1, TNNT2, TNNT3, TNS1, TNS2, TNXB, TOB1, TOB2, TOMM34, TOMM7, TP53I11, TPD52, TPD52L1, TPM1, TPM2, TPP1, TPPP, TPPP3, TRA2A, TRAPPC1, TRAPPC2L, TRAPPC5, TRIB1, TRIB2, TRIM2, TRIM21, TRIM22, TRIM26, TRIM8, TRMT112, TSC22D1, TSC22D3, TSHZ2, TSKU, TSPAN12, TSPAN13, TSPAN7, TSPO, TSPOAP1, TSPYL2, TTC14, TTC39C, TTLL3, TTN, TUB, TUBA4A, TUBB2A, TUBB6, TUSC3, TWIST2, TWSG1, TXN2, TXNDC5, TXNIP, TXNL4A, TXNRD1, TXNRD2, TYMP, TYROBP, UACA, UBA5, UBAP1, UBB, UBC, UBE2B, UBE2E2, UBL5, UBXN6, UCHL1, UCP2, UGCG, UHMK1, UNC13A, UNC5B, UNC5C, UNC80, UQCC3, UQCC5, UQCR11, UQCRB, UQCRC1, UQCRQ, UROD, USP11, USP13, USP32, USP35, USP53, UST, UXT, VAMP2, VASH1, VAT1, VAT1L, VCAM1, VCAN, VCL, VDAC1, VDR, VEGFA, VEPH1, VIM, VLDLR, VMP1, VOPP1, VPREB3, VPS13A, VSIG4, VSIR, VSNL1, VSTM2A, VSTM4, VTN, VWA5B2, VWF, WARS1, WBP1L, WBP2, WFS1, WHR1, WHRN, WNT2B, WNT4, WSB1, WSCD2, WTIP, XAF1, YARS1, YWHAG, YWHAH, YWHAQ, ZBED11, ZBP1, ZBTB20, ZBTB21, ZCCHC24, ZDHHC19, ZDHHC2, ZDHHC3, ZEB1, ZEB2, ZFAND5, ZFHX4, ZFP36, ZFP36L1, ZFP36L2, ZFPM2, ZFTRAF1, ZMYM2, ZMYND8, ZNF117, ZNF189, ZNF219, ZNF275, ZNF331, ZNF415, ZNF423, ZNF462, ZNF483, ZNF532, ZNF536, ZNF609, ZNF783, ZNFX1, ZRANB1, ZSWIM5, ZYX

Column: mmc1.xlsx-ST_DEA_annotation-Supplementary_Table_14
Genes (631): AADAC, ABCB1, ABCG1, ABHD2, ABR, ACACB, ACAT2, ACLY, ACO1, ACSL4, ADAM22, ADAMTSL1, ADGRA3, ADIPOR2, AGFG2, AGTR1, AKAP7, AKT3, ALAD, ALAS1, ALDH2, ALDH3A2, ALDH3B1, ALKAL2, ALPL, AMPD2, ANO4, ANXA2, ANXA6, AOX1, APCDD1, APOC1, APOE, ARFGEF2, ARG2, ARMCX3, ARRDC3, AS3MT, ASB4, ASPH, ASS1, ASTN1, ATL2, ATP10A, ATP1B1, ATP1B2, ATP2A3, ATP2B3, ATP6V0B, ATP9A, ATRN, ATRNL1, AVPR1A, B2M, B4GALT1, BABAM2, BAMBI, BBS2, BCL11A, BCO2, BEX3, BEX4, BIN1, BMP4, BPNT2, BRI3, BRINP2, BRPF3, BTG2, BTG3, BZW1, C12orf57, C12orf75, C1QB, C1QC, C1QTNF1, C1R, C1S, C2CD2, C7, CA11, CA2, CAB39L, CACNB2, CADM1, CALN1, CAMK1, CAMK2D, CAMK2N1, CCDC141, CCDC170, CCDC69, CCDC85B, CCL14, CCN3, CCN5, CCNI, CCNL2, CD14, CD163, CD46, CD55, CD74, CDH12, CDK6, CDRT4, CERS2, CGNL1, CHGB, CHPT1, CHRD, CIRBP, CITED4, CKB, CLDN1, CLIC4, CNBP, COBLL1, COL15A1, COL3A1, COL4A3, COQ8A, CPB1, CPE, CPLX3, CREB3L2, CREBL2, CREBZF, CREG1, CREM, CRTAP, CTSA, CTSD, CTSZ, CXCR4, CYB561A3, CYB5A, CYB5B, CYB5R3, CYCS, CYP11A1, CYP11B1, CYP11B2, CYP17A1, CYP3A5, CYP51A1, CYSTM1, DAB2, DACH1, DDB1, DDR1, DDX17, DDX39B, DDX5, DEPDC5, DGAT1, DHCR24, DHCR7, DKK3, DLG1, DMD, DMPK, DNAI3, DNAJB4, DNASE1L3, DNM3, DPP10, DST, DTX3, DUSP1, DXO, EBP, ECE1, ECEL1, ECH1, ECRG4, EEF1A2, EEF1D, EEF1G, EEF2, EGR3, EIF3D, EIF3M, EIF4B, ELOVL5, ELOVL6, ENPP2, EPB41L1, EPB41L3, EPCAM, EPHX1, ERG28, ERMP1, ERN1, ETV1, ETV5, F13A1, FADS1, FADS2, FASN, FBP1, FBXO2, FBXO21, FBXO44, FCGR3A, FDFT1, FDPS, FDX1, FDXR, FGF12, FGFRL1, FKBP1A, FLNB, FNDC3A, FOXO4, FRMD6, FRRS1L, FSTL3, FTH1, FTL, FUBP1, FUT8, FZD6, G0S2, GABARAPL1, GABBR2, GADD45G, GALNT13, GALNT2, GBE1, GCLM, GEM, GHITM, GJA1, GNAI1, GNPTG, GNS, GOLM1, GPAM, GPC3, GPCPD1, GPRC5C, GPX3, GPX4, GRAMD1B, GRB14, GSTA3, GSTA4, GTPBP4, H4C5, HADHB, HDAC5, HDHD3, HEPH, HHIP, HLA-C, HLA-DMA, HLA-DMB, HLA-DOA, HLA-DPA1, HLA-DPB1, HLA-DRA, HLA-DRB1, HLA-DRB5, HLA-E, HLF, HMGCR, HNRNPDL, HOPX, HOXA5, HPCAL1, HSD17B4, HSPA5, HSPD1, IDI1, IER2, IFI27, IFI6, IGFBP5, IGSF10, IKBKB, IL1R1, INHA, INMT, INPP4B, INPP5A, INSIG1, INTS3, IQGAP2, IRS1, ITGA1, ITGA2, ITGA3, ITGA9, JAM2, JAZF1, JCHAIN, JUNB, KCNA4, KCNJ5, KCNK1, KCNK2, KCNK3, KCNMA1, KIAA0930, KIAA1958, KIF5C, KLHDC8A, KLHL5, KLHL7, KLK1, KLK4, KREMEN1, KYAT3, LAMA5, LAMB1, LAMC3, LAPTM4B, LDLR, LEF1, LENG8, LGR5, LIMCH1, LMOD1, LONP1, LONRF2, LRRC8B, LRRC8D, LSP1, LSR, LSS, LTBP3, LUC7L3, LUZP1, LUZP2, LY6E, LYVE1, LZTS2, MAML3, MAN1A1, MAOA, MAP3K5, MAPRE2, MARCKSL1, MBOAT7, MCAM, MCF2, MCOLN1, MCOLN3, MED12L, MERTK, METTL9, MGST1, MIA2, MICU3, MIF, MIMS2, MLEC, MLLT3, MLLT6, MMAB, MORC4, MPG, MRAP, MSI1, MSMO1, MT3, MTSS1, MVD, MVK, MYC, MYEF2, MYOM1, NCAM1, NDUFB7, NDUFS8, NEFM, NETO2, NFAT5, NFATC4, NFE2L1, NFIL3, NFKBIA, NKD1, NLK, NOP53, NOTCH2, NPC1, NPNT, NR1H4, NR4A1, NR4A2, NR4A3, NR5A1, NRCAM, NRK, NRXN2, NSDHL, NT5DC2, NTN4, NUPR1, OAT, OAZ1, OGT, OXR1, P4HB, PALMD, PAM, PAPSS2, PAQR5, PAQR8, PARM1, PATJ, PBXIP1, PCBP2, PCDH18, PCP4, PDE2A, PDZRN3, PEG10, PEG3, PELO, PFKFB3, PGM5, PGRMC1, PGRMC2, PHACTR2, PHC1, PHF10, PHLDA1, PHYHIPL, PLBD2, PLCL2, PLD5, PLEK2, PLEKHA5, PLEKHO1, PLIN2, PLPP3, PNISR, PNRC1, POLR1D, POLR2L, PORCN, PPIF, PPP1R14A, PPP1R3C, PRDM5, PRDX3, PRDX4, PRDX5, PRKAB2, PRKD1, PRLR, PRP4K, PRPS2, PRRC2B, PRXL2A, PSAP, PSD3, PSME2, PTGFRN, PTMS, QPRT, RAB38, RAB3IP, RAB4B, RACK1, RAI2, RANBP10, RAP1GAP, RAPGEF4, RBBP7, RBM6, RBMXL1, RBP4, REPS2, RERE, RETSAT, RFC3, RGL1, RGN, RGS2, RGS5, RHOB, RIDA, RIMS2, RIPOR2, RNASE1, RND3, RNF144A, RNF187, RORA, RORB, RSRP1, RTN4, S100A10, S100A6, S100A9, SC5D, SCAP, SCARB1, SCCPDH, SCD, SCPEP1, SDHA, SELENOP, SEMA3B, SEMA3D, SERINC5, SERP1, SESN3, SGCE, SH3BP5, SH3YL1, SHF, SHH, SHISA4, SHOC1, SIAH2, SLC12A2, SLC16A9, SLC1A4, SLC23A2, SLC26A2, SLC29A1, SLC40A1, SLC47A1, SLC5A3, SLIT2, SLITRK4, SMS, SNAP25, SNAP47, SNCG, SNTB1, SNX5, SOD1, SON, SOX13, SPOCK1, SPRY4, SPTLC2, SPTSSA, SQLE, SREBF2, SRSF7, SS18, ST6GALNAC5, STAR, STARD10, STIMATE, STT3B, SULT2A1, SV2B, SYAP1, SYNE1, SYNE3, SYNGR1, SYTL2, TAFA4, TARS1, TBC1D4, TBX3, TCEAL9, TCF21, TCF4, TESC, TFRC, TGIF1, TIMP2, TKFC, TLCD5, TM7SF2, TMBIM6, TMEM176A, TMEM176B, TMEM200A, TMEM87B, TMEM97, TMOD1, TMSB4X, TNFRSF19, TNIK, TOB1, TOB2, TOMM34, TOMM7, TPD52L1, TPM2, TRA2A, TSC22D1, TSPAN13, TSPAN7, TSPYL2, TXN2, TXNRD1, UBXN6, UCP2, UGCG, USP35, UST, VAT1, VAT1L, VCAN, VDR, VEGFA, VLDLR, VMP1, VPS13A, VSIG4, VSNL1, VTN, VWF, WBP1L, WHR1, WHRN, WNT4, WSB1, ZBTB20, ZBTB21, ZDHHC19, ZFP36L2, ZFTRAF1, ZHX2, ZNF117, ZNF275, ZNF462, ZNF483, ZNF536, ZRANB1
